Paper: PMC8882762
Gene lists read by software from the paper's tables and supplementary files (Rummagene). Names were converted to human gene symbols, whatever the organism studied; row order is not kept.

Column: Table1.DOCX-0-Gene
Caption: Click here for additional data file
Genes (10): ATG2B, ATG5, BNIP3, DDIT3, EDEM1, GAPDH, HSPA5, PINK1, SQSTM1, XBP1
